Gene lists read by software from the paper's tables and supplementary files (Rummagene). Names were converted to human gene symbols, whatever the organism studied; row order is not kept.

Genes (20): ADAMTS9, ARAP1, BCL11A, CDKAL1, FTO, GCKR, HMGA2, HNF1A, IRS1, JAZF1, KCNJ11, KCNQ1, MTNR1B, NOTCH2, PPARG, TCF7L2, THADA, WFS1, ZBED3, ZFAND6
Column: 12263_2012_Article_284.nxml--Near_gene
Caption: (1 df) for association. Using a cut-off of P < 0.001 excluded three SNPs (rs1470579-IGFBP**2**)  T2D-SNPs that compose the GPS and the association with insulin sensitivity (Si), insulin secretion (AIRg) and disposition index (DI) at baselineSEADAMTS9BCL11ACDKAL1CDKN2A/BCENTD2FTOGCKRHHEX/IDEHMGA2HNF1AHNF1B(TCF2)IRS1JAZF1KCNJ11KCNQ1MTNR1BNOTCH2PPARGTCF7L2THADATSPAN8/LGR5WFS1ZBED3ZFAND6

Paper: PMC3448035
